Paper: PMC4529189
Gene lists read by software from the paper's tables and supplementary files (Rummagene). Names were converted to human gene symbols, whatever the organism studied; row order is not kept.

Column: pcbi.1004403.s004.xlsx-hES_cell_differentiation-Kinase
Caption: substrates known to be phosphorylated by specific kinases (Fig 5C, 5D and 5E and **S2 Table**)  Kinases whose substrate are enriched within identified clusters in hES cell differentiation and insulin activation datasets.(XLSX)  Click here for additional data file
Genes (10): MAPK1 MAPK3 CDK7 CDK1 PRKCA PRKACA CSNK2A1 PRKDC CDK2 ATM
